Paper: PMC7811563
Source: Rummagene, which extracts columns of genes from supplementary tables. Genes are given as human symbols even where the study used another organism, and not in the table's order.

Column: 6657012.f2.docx-0-Primer_Sequences_for_Quantitate_real-time_PCR
Caption: Supplementary Table S1: information on primer sequences and primary antibody  Click here for additional data file
Genes (8): SLC39A8, PEG10, ALOX5, EGR1, NCF2, PMAIP1, CFLAR, GAPDH
